Paper: PMC8059806 (part 31 of 52)
Gene lists read by software from the paper's tables and supplementary files (Rummagene). Names were converted to human gene symbols, whatever the organism studied; row order is not kept.

Column: pone.0249406.s001.xlsx-2345-Unnamed_2
Genes (2232): AACS, ABCA4, ABCB8, ABCC3, ABCC5, ABCE1, ABHD2, ABI3, ABITRAM, ABR, ACAA1, ACAD10, ACADM, ACADSB, ACBD7, ACIN1, ACKR3, ACOT11, ACOT13, ACOT7, ACSL1, ACSM2A, ACSS2, ACTR1A, ACVR1, ACVR2A, ACVRL1, ADAM12, ADAM19, ADAMTS1, ADAMTS2, ADAMTSL4, ADCY6, ADCY7, ADCYAP1R1, ADGRD1, ADGRF5, ADGRL3, ADGRL4, ADH4, ADH6, ADORA1, ADRA1A, AFAP1L2, AFF1, AFF4, AFG1L, AFG3L2, AFTPH, AGFG1, AGGF1, AGO2, AGXT2, AHCYL2, AIFM3, AJUBA, AK4, AK5, AKIRIN1, AKR1B1, AKT1S1, ALDH1A1, ALDH5A1, ALDOB, ALG6, ALKBH1, ALKBH2, ALKBH7, ALOX12, AMIGO1, AMN1, AMT, ANGPTL4, ANGPTL7, ANK3, ANKH, ANKIB1, ANKRD10, ANKRD2, ANKRD26, ANKRD27, ANKRD39, ANKRD52, ANKRD54, ANKS4B, ANKS6, ANO10, ANOS1, ANPEP, ANTXR1, ANXA5, AOAH, AOC3, AP1G1, AP1M1, AP3M1, APBA2, APBB2, APCS, APOBEC2, APOD, APOL3, APOLD1, APP, APPL2, AQP4, ARAP3, ARCN1, ARF1, ARFGAP3, ARFGEF1, ARFIP1, ARFRP1, ARG1, ARHGAP18, ARHGAP35, ARHGAP36, ARHGEF3, ARHGEF39, ARHGEF4, ARID5A, ARL11, ARL3, ARMC7, ARPC5, ARPP19, ARPP21, ARRDC3, ARSA, ARSB, ASB12, ASB15, ASB5, ASCC3, ASCL2, ASPH, ASPN, ATCAY, ATF1, ATF6, ATG13, ATG14, ATG4C, ATG9A, ATOH8, ATOSA, ATP1B4, ATP2B4, ATP6V0A1, ATP6V0D1, ATP6V0E2, ATP6V1B1, ATP6V1G1, ATP6V1G2, ATP8B2, ATP8B3, ATXN7L3, AURKA, AURKB, AXL, AZIN1, B3GALNT2, B4GALNT3, B4GALT3, BAALC, BACE1, BAD, BARD1, BAZ1B, BAZ2A, BCAM, BCAS1, BCHE, BCL11A, BCL2L11, BCL2L14, BCL2L2, BEST1, BET1, BEX2, BFAR, BIN3, BLOC1S4, BLZF1, BNIP1, BNIP3L, BOD1L1, BPNT2, BPTF, BRPF3, BTC, BTN3A3, BUB1, C17orf67, C17orf75, C1QB, C1R, C2CD5, C5AR2, C6orf89, C9, CA13, CA7, CA9, CAB39, CABP4, CACHD1, CACNA1G, CACNG2, CADM2, CADPS2, CALB2, CALCOCO1, CALCOCO2, CALCRL, CALD1, CALHM4, CALML5, CALR3, CAMK2N1, CAMTA1, CANX, CAP1, CAPN1, CAPN2, CAPN3, CARMIL1, CARNS1, CARTPT, CASC3, CASKIN2, CASP9, CASQ1, CATSPERT, CAVIN1, CAVIN2, CBLL1, CBLN2, CBR1, CBR4, CBX1, CCDC120, CCDC126, CCDC136, CCDC146, CCDC171, CCDC183, CCDC3, CCDC39, CCDC69, CCDC85C, CCDC86, CCDC91, CCDC93, CCHCR1, CCKBR, CCL1, CCL2, CCL21, CCL24, CCN2, CCN5, CCNH, CCNT2, CCR1, CCSAP, CD14, CD151, CD1A, CD247, CD27, CD300LG, CD302, CD38, CD44, CD46, CD79A, CD82, CD99, CDC25A, CDC42BPG, CDC42EP1, CDC42EP2, CDC42SE2, CDC7, CDC73, CDHR2, CDK18, CDK20, CDK2AP1, CDK4, CDKN1A, CDKN2B, CDKN2C, CDPF1, CDS2, CDV3, CDYL, CELF3, CEMIP2, CENPC, CENPE, CENPI, CENPQ, CENPW, CEP250, CEP57L1, CFAP61, CFAP74, CFAP97, CFL2, CFTR, CGGBP1, CGREF1, CHAC1, CHD3, CHD5, CHERP, CHMP3, CHMP7, CHN1, CHODL, CHORDC1, CHRM4, CHRNA1, CHST10, CHST12, CHST2, CHST4, CHSY1, CHTF18, CHTF8, CHURC1, CIAO3, CILK1, CIPC, CISH, CIT, CITED4, CKAP2L, CLDN12, CLDN2, CLDN8, CLDND1, CLEC1A, CLEC2L, CLEC7A, CLHC1, CLIC1, CLIC3, CLIP1, CLK2, CLK3, CLMP, CMC2, CMTM4, CNDP1, CNGA3, CNN1, CNNM2, CNOT2, CNOT6, CNOT7, CNOT9, CNRIP1, CNST, CNTNAP1, COBL, COG2, COL17A1, COL1A1, COL1A2, COL23A1, COL27A1, COL2A1, COL6A1, COL6A2, COL6A3, COLGALT1, COLQ, COMMD2, COMMD7, COPA, COPS7A, COQ10A, COQ4, COQ5, COQ8A, COQ9, CORO1C, CORO2A, CORO7, COX10, COX19, COXFA4L2, CPE, CPEB3, CPEB4, CPLX3, CPNE3, CPOX, CPSF4, CRBN, CREB3, CREB3L2, CREB3L3, CREBL2, CRELD1, CRIPT, CRK, CRP, CRTAM, CRYAA, CSAD, CSDE1, CSE1L, CSF1R, CSGALNACT1, CSNK1D, CSPG4, CSPG5, CSRP1, CST7, CSTF1, CTCF, CTDSP1, CTNNBIP1, CTNND1, CTNS, CTSK, CTXN3, CUEDC1, CUX2, CWC25, CX3CR1, CXADR, CXCR2, CXCR6, CYB561, CYB5A, CYB5R1, CYB5R3, CYP19A1, CYP27B1, CYP2B6, CYP2R1, CYP2S1, CYP3A5, CYP4V2, CYTH4, DAGLB, DAPP1, DAZL, DBF4, DBNL, DCAF11, DCAF12, DCAF8, DCK, DCLK1, DCP1A, DCPS, DCTD, DDA1, DDAH1, DDIT3, DDIT4L, DDN, DDT, DDX1, DDX19A, DDX20, DDX52, DDX6, DEDD2, DEF6, DENND1A, DGAT2, DGAT2L6, DHCR24, DHCR7, DHFR, DHX16, DHX36, DHX8, DHX9, DIRAS2, DIS3L2, DISP1, DLG3, DLG5, DLL4, DLX3, DLX4, DMBT1, DMP1, DMTN, DMWD, DNAH12, DNAJB2, DNAJB6, DNAJB9, DNAJC16, DNAJC18, DNAJC27, DNAL1, DNALI1, DNM1, DNM1L, DNMBP, DNMT3A, DOC2A, DOCK11, DOCK8, DOLPP1, DONSON, DPH2, DPH5, DPH6, DPM2, DPPA3, DPT, DPYS, DPYSL3, DPYSL5, DR1, DRC2, DRG1, DSC1, DSE, DSG1, DSTYK, DTNA, DTX3, DUOXA1, DUS1L, DUS4L, DUSP1, DUSP10, DUSP18, DUSP3, DUSP6, DYDC2, DYNLT1, DYNLT3, DZIP1, E2F6, EBAG9, EBNA1BP2, ECE2, ECHDC1, ECHDC2, EDC4, EDEM1, EDEM2, EDN2, EDNRB, EEF1AKMT3, EFCAB6, EFEMP1, EFEMP2, EFHD2, EFNA2, EFNA3, EGLN3, EHMT1, EIF2B1, EIF2B2, EIF4EBP1, EIF4H, EIF5, ELAPOR1, ELAVL4, ELF4, ELF5, ELMO1, ELMOD2, ELP3, ELP5, EMC10, EML3, EML5, EMX2, ENC1, ENDOD1, ENO4, ENPP4, ENTPD5, ENTPD6, EPAS1, EPB41L1, EPB41L2, EPC2, EPHA2, EPHX3, EPS15, ERAL1, ERBB3, ERCC2, ERCC6L2, ERGIC2, ERLIN1, ERLIN2, ESAM, ESD, ESF1, ESRRA, ESYT1, ETF1, ETFA, ETFRF1, ETV5, EVI2B, EVI5L, EVL, EXOC1, EXOC3, EXOC6, EXOSC1, EXOSC10, EXOSC4, EXTL1, EXTL2, EZH1, EZR, F13A1, F8, F9, FABP5, FADS1, FADS2, FAH, FAHD1, FAM110A, FAM117A, FAM117B, FAM124B, FAM131A, FAM13A, FAM149A, FAM151B, FAM167A, FAM168B, FAM174B, FAM177A1, FAM184B, FAM234A, FAM3C, FAM81B, FAM89A, FANCI, FAR2, FBF1, FBH1, FBLN5, FBP1, FBRS, FBXL12, FBXL14, FBXL16, FBXL2, FBXL22, FBXO10, FBXO36, FBXO39, FBXO47, FBXO7, FBXO8, FBXW9, FCER1G, FCGR3A, FCHO1, FCHO2, FCRL1, FCSK, FEM1C, FERMT2, FGD1, FGD3, FGF12, FGF2, FGFR2, FGL2, FHAD1, FHL3, FHOD3, FIBIN, FITM2, FKBP14, FKBP1A, FKBP5, FKRP, FLACC1, FLNA, FLNC, FMO3, FMOD, FOLR2, FOS, FOSB, FOXJ2, FOXP1, FRMD4A, FSHR, FSTL1, FSTL5, FUNDC1, FUT1, FUT5, FXR2, G6PC1, GAB1, GABARAP, GABARAPL1, GABRA3, GABRB3, GABRP, GADD45B, GADL1, GAL3ST1, GALNT16, GALNT6, GAPVD1, GARIN1B, GAS7, GASK1B, GATA1, GATA4, GATA5, GATAD2A, GBP4, GC, GCG, GCK, GCNT3, GDAP1, GEM, GEMIN5, GEMIN8, GFAP, GFPT2, GFRA1, GFRA3, GGT6, GGTA1, GHRHR, GIMAP4, GIMAP7, GINS1, GINS4, GIPC1, GJA5, GJB3, GJC2, GJC3, GKN2, GLCE, GLRX, GLTP, GLUD1, GLUL, GLYR1, GMFB, GML, GNAI2, GNAL, GNAO1, GNAT1, GNG11, GNG3, GNG4, GNPDA2, GNRH1, GNS, GOLGA1, GOLGA5, GOLPH3L, GOSR2, GOT2, GPALPP1, GPAM, GPD2, GPM6B, GPN1, GPR146, GPR68, GPX3, GRAP, GRB10, GRINA, GRIPAP1, GRM7, GRWD1, GSDMA, GSTK1, GTF2H3, GTF3C1, GTF3C2, GUCY1B1, GYG2, GYPC, H1-4, H2AC11, H2AC25, H2AC6, H2AX, H2BC21, HABP4, HACD3, HACD4, HAND1, HAO1, HAO2, HARBI1, HAS2, HASPIN, HAUS2, HAVCR2, HAX1, HBP1, HCFC2, HCLS1, HCN2, HEATR1, HEATR3, HECW2, HES2, HIF3A, HLA-DOA, HLA-DQA1, HLCS, HMG20A, HMGA1, HMGCL, HMGCR, HMOX1, HMOX2, HNRNPF, HOMER1, HOOK2, HOXA10, HOXA9, HOXB2, HP1BP3, HPRT1, HSD17B12, HSD17B6, HSD17B7, HSD3B7, HSDL1, HSPA12B, HSPA8, HSPB6, HTR5A, IDO1, IFFO1, IFNG, IFT20, IFT22, IFT27, IFT46, IFT54, IGF1, IGF2, IGF2BP1, IGFBP4, IGFBP7, IGLL1, IGSF8, IKBKB, IKBKE, IKBKG, IKZF2, IL11RA, IL12RB1, IL16, IL17F, IL17RB, IL1RN, IL20RA, IL27, IL27RA, IL2RA, IL36RN, IL37, IL4R, IL6R, ILF2, IMMP1L, IMPACT, INA, ING2, INKA2, INPP5D, INPP5K, INSIG1, INTS3, INTS4, INVS, IQCE, IQGAP1, IRAG1, IRAK2, IRAK4, IRF1, IRF2BP2, IRF5, ISL1, ISY1, ITFG1, ITGA3, ITGA5, ITGB3BP, ITK, ITPA, ITPKA, ITPKC, ITPRID2, ITPRIP, IVD, JAG1, JAK1, JAKMIP2, JAM2, JAM3, JDP2, JKAMP, JMJD1C, JOSD1, JPH1, JPH3, JPH4, KANK4, KAT5, KAT7, KCNA4, KCNE4, KCNE5, KCNIP2, KCNJ10, KCNJ12, KCNJ2, KCNK1, KCNMB1, KCNMB4, KCNRG, KCTD1, KCTD10, KCTD15, KCTD20, KCTD7, KCTD9, KDR, KEAP1, KIAA0930, KIAA1143, KIAA2013, KIF3B, KIF3C, KIF5C, KIT, KLF11, KLF6, KLHDC1, KLHL13, KLHL17, KLHL18, KLHL29, KLHL7, KLHL8, KLK10, KLK6, KMT2E, KNOP1, KPNB1, KRAS, KRT23, KRT24, KRT31, KRT36, KRT74, KRT83, KRTAP1-1, KRTAP4-7, L1CAM, L2HGDH, LAMA3, LAMA5, LAMP2, LAMP3, LAMP5, LAPTM4B, LAPTM5, LARS2, LASP1, LATS2, LBH, LCN2, LDHD, LEF1, LENEP, LEP, LGSN, LHFPL2, LHFPL4, LHPP, LHX5, LHX8, LIMCH1, LIMK1, LIMS2, LIN52, LIX1, LIX1L, LMCD1, LMO2, LONP2, LOXL3, LOXL4, LPAR3, LPCAT3, LRAT, LRATD1, LRATD2, LRIF1, LRIG2, LRRC10B, LRRC45, LRRC47, LRRC71, LRRC73, LSM12, LTA, LTB4R, LTBP2, LTBR, LY6E, LY6G6C, LYG2, LYPD1, LYPLA1, LYSET, LYVE1, LZTS2, LZTS3, MAD1L1, MAGI3, MAK, MAL, MAL2, MAN1C1, MAN2A2, MANBA, MAOB, MAP1LC3B, MAP2K1, MAP2K3, MAP2K4, MAP3K15, MAP3K6, MAPDA, MAPK14, MAPK7, MAPK8, MAPK8IP2, MAPK8IP3, MARCHF8, MARVELD1, MASP1, MAT2A, MATN2, MAVS, MB, MBOAT1, MC1R, MC2R, MCAM, MCAT, MCC, MCCD1, MCFD2, MCHR1, MCM2, MCM3, MCOLN1, MCRIP1, MCTP2, MDFIC, MDGA1, MED11, MED12, MED19, MEF2A, MEF2D, MEIG1, MEIS1, MEIS3, MEOX1, MESD, MET, METTL1, METTL27, MFAP3, MFAP4, MFNG, MFRP, MFSD8, MGAT1, MGST1, MGST2, MIA3, MICALL1, MICOS13, MICU1, MIEF1, MIER2, MIGA2, MIPOL1, MKNK1, MLLT11, MLLT3, MLPH, MLST8, MMP16, MMP19, MMP2, MOB1A, MOB3C, MOCS1, MON1B, MORN3, MORN4, MPDU1, MPP7, MPZ, MPZL2, MRAP2, MRAS, MREG, MRPL49, MRPL51, MRPL52, MRPL53, MRPL58, MRPS11, MRPS33, MRS2, MS4A8, MSS51, MSX2, MTFR1L, MTHFD2, MTHFS, MTMR2, MTMR3, MTMR4, MTMR7, MTMR9, MTSS1, MUC1, MUC20, MUSK, MUSTN1, MVB12A, MXD4, MXRA8, MYADML2, MYB, MYBPH, MYC, MYL3, MYL9, MYNN, MYO19, MYO1D, MYO1G, MYOF, N4BP2L1, NAA15, NAALADL1, NAB1, NACC1, NAIF1, NAP1L5, NAPG, NAT1, NAT14, NBEA, NCAN, NCAPH, NCBP1, NCBP2, NCEH1, NCF2, NCKAP1L, NCOA7, NCOR2, NDE1, NDFIP2, NDRG3, NDST3, NDUFS1, NEDD9, NEFL, NETO1, NFASC, NFE2L2, NFYC, NGFR, NHERF2, NHLRC2, NIFK, NIN, NIPSNAP1, NIPSNAP2, NIT2, NKAPL, NKD1, NKIRAS1, NKX2-1, NKX2-3, NKX2-5, NLGN2, NLGN3, NLK, NLRP3, NLRX1, NMI, NMNAT2, NNAT, NOD2, NOL12, NOP10, NOP58, NOSIP, NPM3, NPPC, NPR1, NPSR1, NR1I2, NR2F1, NR2F2, NRIP3, NSA2, NSD3, NSG2, NSUN3, NTF3, NTRK2, NUDT13, NUDT3, NUDT4, NUDT5, NUDT7, NUP43, NUP58, NUP93, NUTF2, NWD1, NXN, OCA2, OCIAD2, OCRL, OGFOD2, OGN, OLFML1, OOSP1, OPA3, ORC5, ORMDL3, OSBP2, OSBPL10, OSBPL1A, OTUB2, OTUD4, OXCT1, OXR1, P2RX1, P2RY12, PABPC4, PABPN1, PAH, PAK6, PALM2AKAP2, PANK3, PANX2, PAPSS1, PAPSS2, PAQR8, PARD6G, PARG, PARN, PARP11, PARP16, PATL1, PBLD, PCCA, PCDHA13, PCDHB11, PCDHGC3, PCED1A, PCNA, PCNP, PCNX2, PCNX3, PCSK1N, PCSK2, PDCD1, PDCD10, PDCD6, PDE11A, PDE4B, PDE6D, PDE6G, PDGFA, PDGFB, PDGFD, PDGFRA, PDGFRB, PDHA1, PDHA2, PDK2, PDK4, PDLIM7, PDRG1, PDYN, PDZD9, PEA15, PEAR1, PEPD, PEX11A, PEX11G, PEX12, PEX13, PEX19, PEX5, PEX5L, PEX6, PFDN5, PFKM, PFN1, PFN2, PGAM1, PGAP3, PGAP4, PGM2, PGPEP1, PHC2, PHETA2, PHF11, PHF12, PHF13, PHF23, PHKG1, PHLDA1, PHLDB2, PHYH, PHYHD1, PI4K2A, PI4K2B, PIAS3, PID1, PIGL, PIGM, PIGS, PIK3R6, PILRA, PIM2, PIP4K2A, PIP5K1C, PIPOX, PKIA, PKIB, PKM, PKMYT1, PLA2G2A, PLA2G2F, PLA2G4F, PLAAT1, PLAAT5, PLCD4, PLCG2, PLCL2, PLCXD3, PLD5, PLEKHA5, PLEKHB1, PLEKHG5, PLEKHM1, PLEKHS1, PLPBP, PLPP7, PLTP, PLVAP, PLXDC1, PLXNA4, PLXNB2, PM20D1, PMP22, PMPCA, PNKD, PNMA2, PNMA8A, PNPLA6, PNRC2, POFUT1, POGK, POGLUT1, POGZ, POLDIP3, POLK, POLL, POLR1D, POLR1G, POLR2C, POLR2E, POLR3A, POLR3B, POLR3F, POLR3GL, POLR3H, POMGNT1, POMK, PON3, POPDC2, POU6F2, PPCDC, PPID, PPIE, PPIP5K1, PPIP5K2, PPM1A, PPM1K, PPP1CB, PPP1R11, PPP1R14A, PPP1R14C, PPP1R16B, PPP1R37, PPP1R3C, PPP2R3A, PPP2R5C, PPP3R1, PPT1, PRAF2, PRCP, PRDM1, PRDM8, PRDX3, PRELID2, PRELP, PRG4, PRIMA1, PRKACB, PRKAR2A, PRKCB, PRKCD, PRKCG, PRKCSH, PRLR, PRMT5, PRNP, PROCR, PRP4K, PRPF38A, PRPF38B, PRPH, PRR5, PRSS12, PRSS35, PRSS53, PRUNE2, PSD, PSMB11, PSMC3IP, PSME3IP1, PSME4, PSPH, PSTPIP2, PTBP1, PTCD2, PTDSS1, PTGDR, PTGIS, PTGS2, PTMA, PTPA, PTPN5, PTPRG, PTPRM, PTPRU, PTTG1IP, PUS3, PVALB, PYCR1, PYM1, PYY, QKI, QSOX1, R3HCC1, RAB19, RAB1A, RAB26, RAB27B, RAB29, RAB33B, RAB39B, RAB3A, RAB3C, RAB40B, RAB5B, RAB8B, RABEP1, RABGAP1, RABGAP1L, RABGEF1, RABGGTA, RAC2, RAD21, RAD23A, RAD23B, RAD9B, RAF1, RAG2, RALGAPB, RANBP10, RAP2A, RAPGEF2, RAPGEF3, RARA, RARG, RASA3, RASEF, RASSF2, RASSF5, RAVER1, RAX2, RB1, RB1CC1, RBFOX3, RBL1, RBL2, RBM11, RBM23, RBM27, RBM4, RBM43, RBM5, RBMS3, RBMX, RCAN1, RCBTB2, RCOR3, RDH12, RDH13, RDX, RECQL, REEP1, REEP2, REEP4, REEP5, REG3G, RFLNA, RFX4, RFX7, RGS20, RGS3, RGS7BP, RHBDL1, RHOB, RHOC, RHOF, RHOG, RHOJ, RIC3, RICTOR, RILPL2, RIMKLB, RIMS2, RIN1, RIPK1, RIPK3, RIPK4, RIT1, RMND1, RMND5A, RMND5B, RNASEH2B, RNASEH2C, RNF10, RNF11, RNF128, RNF144B, RNF185, RNF187, RNF207, RNF220, RNF43, RNF44, RNF6, RNFT2, RNPEPL1, ROBO2, ROPN1L, ROR2, RPA2, RPH3A, RPP14, RPRM, RPRML, RPS23, RPS26, RPS6KA3, RPS6KA4, RPS6KA5, RPS6KC1, RRM2, RRP12, RRP36, RSPH1, RSPRY1, RSRP1, RSU1, RTF1, RTN1, RTN2, RTN3, RUBCNL, RUNX1T1, RWDD3, S100A14, S100A16, S100A7, S100B, S1PR1, S1PR2, S1PR3, SAA4, SAAL1, SAG, SARM1, SARS2, SASH3, SATB1, SCARB2, SCD5, SCEL, SCG3, SCHIP1, SCLT1, SCLY, SCN2A, SCN4B, SCN5A, SCO1, SCOC, SCRIB, SCRN1, SDC1, SDCBP, SDR42E1, SDR9C7, SEC23A, SEC63, SECTM1, SEH1L, SELENON, SEMA4A, SEMA4G, SEMA6D, SEMA7A, SEPTIN3, SERPINA12, SERPINA5, SERPINB6, SERPIND1, SESN1, SETMAR, SEZ6, SF1, SFRP1, SFT2D2, SFTPA1, SFTPC, SFXN1, SFXN2, SGCB, SGK2, SGK3, SGMS2, SGPL1, SGSH, SH2B3, SH2D3C, SH2D6, SH3BGR, SH3BGRL3, SH3GL1, SHB, SHD, SHE, SHMT1, SHMT2, SHQ1, SHROOM3, SIAH1, SIDT1, SIDT2, SIK2, SINHCAF, SIRT1, SIRT7, SIT1, SIX1, SIX2, SIX6, SKA2, SKOR2, SLA, SLA2, SLAMF6, SLAMF7, SLC10A1, SLC10A4, SLC11A2, SLC12A5, SLC12A8, SLC13A2, SLC13A3, SLC13A4, SLC14A1, SLC16A1, SLC16A7, SLC17A6, SLC17A7, SLC17A9, SLC1A1, SLC1A3, SLC1A4, SLC1A5, SLC20A1, SLC22A16, SLC25A11, SLC25A12, SLC25A22, SLC25A27, SLC25A3, SLC25A32, SLC25A34, SLC25A35, SLC25A38, SLC25A41, SLC25A5, SLC26A8, SLC27A2, SLC27A5, SLC28A3, SLC2A12, SLC2A6, SLC30A2, SLC30A5, SLC31A1, SLC35A2, SLC35A3, SLC35A5, SLC35B2, SLC35E2B, SLC35F5, SLC37A2, SLC38A2, SLC38A3, SLC39A1, SLC39A12, SLC39A13, SLC39A14, SLC44A2, SLC45A1, SLC46A1, SLC46A2, SLC46A3, SLC4A1, SLC4A7, SLC5A6, SLC6A1, SLC6A14, SLC6A20, SLC6A7, SLC6A9, SLC71A2, SLC7A14, SLC7A6, SLC7A8, SLC9A6, SLC9A9, SLCO2B1, SLMAP, SLPI, SLU7, SMAD4, SMAD5, SMAGP, SMARCE1, SMC6, SMG1, SMG5, SMG7, SMG8, SMIM1, SMOC1, SMPD3, SNAP25, SNCAIP, SNF8, SNRNP35, SNRPF, SNU13, SNX18, SNX20, SNX22, SNX24, SOAT2, SOBP, SORBS2, SORL1, SOSTDC1, SOX15, SOX6, SP140L, SP7, SPARC, SPATA7, SPATS2L, SPEF1, SPEG, SPG11, SPIN1, SPMAP2, SPN, SPOCK1, SPOCK2, SPON1, SPRED1, SPSB4, SPTAN1, SPTBN1, SPTLC1, SQOR, SQSTM1, SRA1, SREK1, SRGN, SRRD, SRSF1, SRSF10, SRSF6, SS18, SS18L1, SSBP2, SSBP3, SSR2, SSU72, ST6GALNAC2, ST7, STAC3, STAP2, STAR, STARD13, STARD7, STAT1, STAT3, STING1, STK32A, STMN2, STON1, STX12, STX18, STX1B, STX8, STXBP1, STXBP5L, SULF2, SULT4A1, SUOX, SUPT7L, SURF2, SUV39H1, SV2B, SVIL, SVOP, SWSAP1, SYCE2, SYDE2, SYK, SYNC, SYNDIG1L, SYNJ2BP, SYNPR, SYP, SYT11, SYT13, SYT17, SYT4, TACR2, TADA1, TAF10, TAF8, TAFA5, TAGAP, TAL1, TAPBPL, TAT, TATDN3, TAX1BP3, TBC1D19, TBC1D20, TBC1D22B, TBC1D4, TBL1XR1, TBX21, TBXAS1, TC2N, TCAF1, TCF12, TCF20, TCHHL1, TCN2, TCP11, TCP11L2, TCTA, TEAD3, TENT4A, TENT5B, TENT5D, TERF2IP, TESPA1, TEX12, TEX261, TFAP2A, TFB1M, TFCP2, TFDP2, TFE3, TFF3, TGFBR2, TGM2, TGOLN2, THAP11, THAP2, THAP6, THBD, THBS1, THOC3, THY1, TIMM21, TINAG, TIPE1, TIPE2, TJAP1, TLCD1, TLCD2, TLR2, TM2D2, TM4SF1, TM6SF2, TM9SF3, TM9SF4, TMBIM1, TMBIM4, TMBIM6, TMCC1, TMED1, TMED4, TMEFF2, TMEM101, TMEM106A, TMEM107, TMEM128, TMEM131, TMEM134, TMEM138, TMEM143, TMEM144, TMEM145, TMEM14A, TMEM167B, TMEM17, TMEM170A, TMEM182, TMEM184B, TMEM185A, TMEM185B, TMEM202, TMEM204, TMEM218, TMEM220, TMEM229B, TMEM230, TMEM237, TMEM250, TMEM35B, TMEM38B, TMEM41B, TMEM43, TMEM59, TMEM88, TMEM9B, TMOD1, TMOD2, TMPO, TMPRSS13, TMPRSS2, TMT1A, TMT1B, TMX4, TNC, TNFAIP1, TNFRSF10D, TNFSF12, TNFSF14, TNFSF18, TNK1, TNK2, TNP1, TNS1, TOB2, TP53, TP63, TPD52, TPM2, TPM3, TPM4, TPPP2, TPRN, TPT1, TPX2, TRAF3IP2, TRAF5, TRAPPC11, TRAPPC3, TRAPPC6B, TRARG1, TRIAP1, TRIM11, TRIM2, TRIM29, TRIM44, TRIM47, TRIM52, TRIM54, TRIM6, TRMT10A, TRMT112, TRPM6, TRPV4, TSEN15, TSEN2, TSKU, TSLIG1, TSLIG3C, TSNAX, TSPAN1, TSPAN12, TSPAN14, TSPAN4, TSPAN7, TSPYL1, TSPYL4, TTC9, TTLL3, TTYH1, TUBA1A, TUBGCP4, TUFT1, TULP3, TVP23B, TWIST2, TXNIP, TXNL4B, TXNRD1, TYK2, TYRO3, UBA2, UBA5, UBA6, UBE2A, UBE2D1, UBE2D4, UBE2N, UBE2V1, UBE3A, UBE4B, UBL3, UBQLN1, UBQLN3, UBR4, UBTD1, UBXN2A, UCHL3, UCK1, UCK2, UCN3, UGT2A3, UGT3A1, UHRF1, UNC13B, UNG, UPP2, UQCC2, UQCRC1, URAD, URB2, URI1, USF2, USP30, USP46, USP47, UTP11, UTP14A, UTP23, VAMP1, VAMP3, VAPB, VAT1, VCL, VCP, VCPKMT, VDAC1, VEGFD, VGLL4, VMA21, VMP1, VPS25, VPS26A, VPS26B, VPS36, VPS37A, VPS41, VPS45, VSTM2A, VWA3B, WARS2, WASF2, WASL, WBP11, WDR12, WDR26, WDR38, WDR48, WDR55, WEE1, WIF1, WNT11, WNT16, WNT3A, XRCC2, XYLB, YARS2, YBX2, YBX3, YEATS2, YIPF6, YIPF7, YJU2B, YKT6, YPEL1, YPEL2, YPEL5, YTHDF1, YTHDF3, YWHAB, YY1, ZAP70, ZAR1, ZBTB1, ZBTB44, ZBTB6, ZBTB8A, ZC3H18, ZC3HAV1, ZCCHC17, ZCCHC24, ZDHHC21, ZDHHC22, ZDHHC5, ZDHHC6, ZDHHC9, ZFAND1, ZFAND4, ZFAND5, ZFP36L1, ZFX, ZFYVE9, ZHX1, ZIC2, ZMAT4, ZMIZ2, ZMPSTE24, ZMYND11, ZMYND12, ZMYND8, ZNF142, ZNF148, ZNF189, ZNF226, ZNF266, ZNF274, ZNF286A, ZNF3, ZNF34, ZNF346, ZNF350, ZNF391, ZNF500, ZNF502, ZNF514, ZNF521, ZNF526, ZNF527, ZNF566, ZNF644, ZNF653, ZNF706, ZNF740, ZNF75A, ZNF76, ZNF784, ZNF821, ZNF829, ZNF830, ZRANB1, ZSCAN21, ZW10

Column: pone.0249406.s001.xlsx-2354-Unnamed_1
Genes (1050): ABCC9, ABRACL, ABT1, ACBD3, ACBD4, ACER3, ACOT11, ACOT8, ACSBG1, ADAMTSL4, ADCY7, ADGRB1, ADK, ADORA1, ADORA3, AGO4, AGR2, AIP, AKAP10, AKAP8, AKIRIN1, ALDH18A1, ALDH8A1, ALDOA, ALOX12, AMD1, ANGPTL2, ANK3, ANKMY2, ANKRD10, ANKRD12, ANKRD13C, ANKRD40, ANKS4B, AP2M1, AP5M1, APOC3, APOE, APOLD1, APP, AQP9, ARFGAP2, ARHGAP17, ARHGEF2, ARL2, ARL6IP5, ARL6IP6, ARMCX3, ARPP21, ARRDC3, ARSB, ART1, ASB16, ASB5, ASF1B, ATAD1, ATAD2, ATF3, ATP1A2, ATP6AP2, ATP6V1D, ATPAF2, ATXN7L3B, AURKAIP1, AXL, B3GALT2, B3GNT5, B3GNT8, B4GALT2, BACE2, BAMBI, BAZ2A, BBOF1, BBS5, BBX, BCL2L13, BDH2, BEND6, BEST1, BFSP2, BGN, BHLHE40, BHMT, BIRC5, BLNK, BLVRA, BNIP3, BOLA1, BPNT1, BUB1B, BUD23, C1QTNF3, C3AR1, CALCRL, CAMK1, CAMKV, CAP2, CAPZA1, CARD6, CARMIL1, CARNS1, CASP8, CASP9, CASR, CAT, CAV3, CBLN1, CBY1, CCDC112, CCDC117, CCDC172, CCDC39, CCDC86, CCDC90B, CCDC97, CCL24, CCL8, CCND3, CCNG1, CCNI, CCR4, CD1E, CD247, CD79A, CDC23, CDC25C, CDC27, CDC42SE2, CDKN2B, CDR2, CDSN, CDYL, CEACAM1, CELF1, CELF3, CEMIP2, CEND1, CENPH, CENPN, CENPO, CEP350, CEPT1, CERS5, CFAP97, CFTR, CHMP3, CHMP6, CHMP7, CHN1, CHRNA1, CHURC1, CIAO3, CILP2, CLASP1, CLDN2, CLEC14A, CLIC2, CLIC3, CLK3, CLMP, CLSTN3, CLTA, CMTM5, CNEP1R1, CNGA2, CNOT9, COBL, COIL, COLGALT1, COPRS, COQ10B, COQ4, CORO2A, COX11, COXFA4L2, CPB1, CPE, CPEB4, CPLX3, CPNE3, CPT1A, CR2, CRBN, CREB3L2, CREB3L4, CREBL2, CREBZF, CRISPLD1, CRISPLD2, CRP, CSDC2, CSE1L, CSGALNACT1, CSNK1G3, CSPG4, CSRNP1, CST3, CTNND1, CTSK, CTU1, CTXN3, CUX2, CXCL6, CXCL8, CYBB, CYP19A1, CYP2U1, CYP3A5, DAAM1, DAB2, DAPP1, DBH, DBN1, DBNL, DCAF12, DCDC2, DCLK1, DDAH1, DDIT4L, DDO, DENND10, DFFA, DGKE, DHRS1, DHX32, DHX40, DIAPH2, DISP1, DKK3, DNAI1, DNAJB14, DNAJC6, DNALI1, DNM1L, DOCK5, DOCK8, DOK2, DOK5, DPH1, DPH3, DPH6, DPYD, DSG1, DSN1, DTNA, DTWD1, DUS1L, DUSP10, DUSP14, DUSP18, DUSP3, E2F6, EAPP, ECHDC2, EDEM1, EEF1AKMT3, EFNB1, EFS, EGR1, EHD2, EIF2S2, EIF4E, EIF4EBP2, EIF4EBP3, EIF4H, EIF5, EIF5B, ELK1, ENHO, ENPP1, ENTPD2, EOGT, EPAS1, EPB41L4B, EPHX3, EPM2A, ERAP1, ERGIC3, ERP27, ERRFI1, ETNK1, EVC, EVI5L, EXOC5, EZH1, F13A1, F2R, F2RL2, F8, FAF2, FAM162B, FAM53C, FAR1, FARP1, FBXL20, FBXO39, FBXO44, FBXW4, FCER1G, FCHO2, FDFT1, FEM1B, FERMT2, FGB, FGF2, FGFR1, FHL1, FIBIN, FIZ1, FKBP4, FLRT3, FMOD, FNTB, FOXJ1, FOXJ2, FSHB, FTO, FUCA1, FUT1, FUT5, FXR1, GABARAP, GALM, GALNT6, GALNT7, GAMT, GATA2, GBA3, GCK, GCLM, GDAP1, GDI1, GFM2, GFOD2, GFRA3, GGH, GINS1, GIPC2, GIT2, GJA1, GJB1, GJB2, GLCE, GLT8D2, GMCL1, GNAT1, GNB1, GNL3L, GNPTAB, GNS, GOLGB1, GOLIM4, GOT2, GPA33, GPHN, GPR183, GPX7, GRB7, GRIA2, GRK3, GRPEL2, GSPT1, GSTM1, GTF2I, GTPBP2, GYS1, H1-3, H1-4, H2BC3, HAND1, HARS1, HAS2, HAUS4, HAUS5, HBEGF, HDAC6, HHEX, HIBADH, HIGD2A, HILPDA, HLCS, HLX, HMG20A, HNMT, HOOK2, HOXA9, HOXB3, HOXC11, HPCAL4, HSPB6, HTR5A, HYAL2, ID2, IKZF2, IL17A, IL1B, IL1RN, IL22RA1, IL2RG, IL33, ILDR2, IMPDH1, INPPL1, INVS, IRAK3, IRF5, IRX5, ITFG2, ITGA11, ITGB1BP1, ITK, ITM2C, ITSN1, IVD, IZUMO4, JAM2, KBTBD2, KCNB1, KCNE4, KCNE5, KCNH3, KCTD10, KCTD13, KCTD15, KCTD18, KCTD9, KDELR3, KDM6A, KIF15, KIF17, KIT, KLF11, KLF6, KLHL21, KLHL27, KLHL29, KLHL33, KLK6, KNG1, KRI1, KRT35, KRT6A, KRT78, KRTAP13-1, KXD1, KYAT3, L2HGDH, LAT, LCORL, LDLR, LENEP, LEP, LGALS3, LGMN, LHFPL4, LIMD2, LIN7B, LIN7C, LIX1, LIX1L, LMAN2L, LMO4, LMOD1, LONP1, LOX, LPL, LRP12, LRRC10, LRRC10B, LRRC49, LRRC71, LRRC8C, LSM12, LTBP3, LYG2, LYPD3, LYSET, LZTS2, LZTS3, MAFF, MAK16, MANBAL, MAOB, MAP1LC3B, MAP3K11, MAPK8, MAPK9, MAPKAPK3, MARK1, MARS2, MBD4, MBP, MC2R, MCAT, MCC, MCFD2, MCM7, MDFIC, MEF2A, MEOX1, METAP1, MFAP1, MFAP5, MFNG, MFSD2A, MFSD8, MGST3, MID1, MIEF1, MIGA2, MINPP1, MISO1, MLF2, MLLT11, MLX, MMADHC, MMP15, MMS22L, MOB3B, MOB4, MON1B, MPV17L, MRAS, MREG, MRPL49, MRPL53, MRPS18B, MRPS21, MRTFB, MSI1, MSL3, MSN, MTCH2, MTFMT, MTMR10, MYADM, MYBPC1, MYC, MYH2, MYO18A, MYO1B, MYO5B, MYO7A, MYOD1, MYOF, NAALADL1, NABP1, NANP, NAPB, NBEAL1, NCEH1, NCF2, NCKAP1L, NDEL1, NDRG1, NDRG4, NDST3, NDUFAF6, NDUFB3, NEK3, NEU3, NFE2L1, NFE2L2, NFX1, NHEJ1, NHERF4, NHLH2, NIPSNAP1, NNAT, NOL4, NOS3, NOXA1, NPEPPS, NPL, NR1H4, NR4A1, NRBP2, NRIP3, NRN1, NRSN1, NSMCE3, NT5C3A, NTAQ1, NTN4, NUAK2, NUDT12, NUDT4, NUP133, NUP58, NXF1, NXPE4, OBI1, OCIAD1, OCRL, OGG1, OLA1, OPA3, ORAI3, ORC2, OTUB2, OTUD4, OVCA2, OVOL1, P2RX1, P2RY13, PABPC5, PACSIN1, PAFAH1B2, PAH, PALM2AKAP2, PAN2, PAQR3, PAXBP1, PCDH12, PCDH18, PCDHA13, PCDHGA2, PCF11, PCK2, PCMTD1, PCSK1, PCTP, PDCD1, PDE4DIP, PDE6D, PDGFA, PDGFRA, PDLIM7, PDYN, PEA15, PEBP1, PENK, PEX12, PEX14, PFDN1, PGAP2, PGD, PGRMC1, PGS1, PHF1, PHF11, PHF5A, PHF8, PHYHIP, PIAS3, PIK3CG, PIK3IP1, PIM2, PIMREG, PIP5K1A, PLA2G2F, PLAAT1, PLAC9, PLCB3, PLCXD3, PLEKHB2, PLEKHG4, PLIN1, PLK4, PLPBP, PLPP1, PMM1, PNMA8A, PNPO, PODN, POFUT2, POLDIP3, POLR3A, POLR3GL, PPA1, PPARGC1A, PPCS, PPIE, PPIP5K1, PPM1N, PPP1R13L, PPP1R14C, PPP1R16B, PPP1R18, PPP1R8, PPP2R3A, PPP3CA, PRCC, PRIMA1, PRKAB1, PRKACB, PRKCQ, PRND, PRPF38A, PRR15L, PRSS35, PRUNE2, PSMA4, PTGER4, PTGES2, PTGFRN, PTGS2, PTMA, PTPN2, PTPN5, PTPN9, PTPRG, PTPRH, PTPRR, PUDP, PUM1, PYROXD1, QRICH1, RAB10, RAB24, RAB29, RAB2B, RAB3A, RAB3B, RAB40C, RAB5B, RAB6A, RAB7B, RABGGTA, RABIF, RAD18, RAD51, RALGAPB, RAMAC, RAMP2, RAMP3, RANBP10, RAP2B, RAP2C, RASD2, RASGRP4, RAVER1, RB1, RBBP5, RBFA, RBM10, RBM11, RBM14, RBMS2, RCAN3, RDX, REEP1, REEP2, RETREG2, REXO1, RFX7, RGL2, RGN, RGS3, RHOG, RHOU, RMDN3, RMND1, RNF111, RNF207, RPGRIP1L, RPH3AL, RPL22L1, RPP40, RPS6KA4, RRAGB, RRAGC, RRAS2, RSRC2, RTL8C, S100G, S1PR1, S1PR2, SACM1L, SAPCD1, SAR1B, SASH3, SCAMP5, SCARA5, SCARB2, SCD5, SCEL, SCIN, SCN4B, SCNN1G, SCO1, SDC4, SDHAF3, SDHC, SELE, SELENON, SELENOW, SEMA4F, SEMA4G, SEMA6A, SENP7, SERPINB4, SETD6, SETMAR, SF3B1, SF3B3, SFRP1, SFTPA1, SGK2, SH2D6, SH3BP4, SH3GL1, SH3GL2, SHKBP1, SIDT2, SIX1, SLA, SLA2, SLC13A2, SLC16A13, SLC19A1, SLC1A4, SLC25A22, SLC25A24, SLC25A29, SLC25A30, SLC25A34, SLC27A2, SLC35A1, SLC35A2, SLC35B2, SLC37A4, SLC39A1, SLC39A13, SLC39A9, SLC43A2, SLC45A2, SLC46A3, SLC48A1, SLC49A4, SLC66A3, SLC6A1, SLC6A15, SLC6A2, SLC7A8, SLC9A1, SLPI, SMAD4, SMAD5, SMAP2, SMG5, SMG7, SMIM1, SMPD4, SMYD1, SNAI2, SNAP25, SNAPC1, SNRNP70, SNU13, SORL1, SOX10, SP2, SP7, SPAG11B, SPAST, SPN, SPOCK2, SPRED1, SPSB1, SPSB2, SPTBN5, SRP72, SRRD, SRRT, SRSF2, SRSF6, SSB, ST13, ST6GALNAC2, STAC, STARD13, STK32A, STK36, STK38, STK39, STRAP, STRBP, STRIP1, STX18, SUPT7L, SUV39H2, SV2B, SYNC, SYNDIG1L, SYNJ2BP, SYNPR, SYT11, SYT5, TACC1, TAF13, TAF1D, TAGLN3, TAMALIN, TASOR2, TBC1D19, TBC1D7, TBCB, TBL2, TBX18, TCAF1, TCF7, TCP11, TCTA, TDP2, TEX9, TFE3, TFG, TGFB2, THAP10, THAP2, THBD, THBS1, THSD7A, THUMPD2, TIPE1, TLCD1, TLCD5, TLE3, TLE4, TLE5, TM7SF3, TMCC1, TMCO5A, TMED4, TMED9, TMEM117, TMEM119, TMEM120B, TMEM14A, TMEM214, TMEM215, TMEM220, TMEM230, TMEM237, TMEM260, TMEM278, TMEM35A, TMEM38A, TMEM50B, TMEM62, TMEM79, TMEM86B, TMEM97, TMEM98, TMOD4, TMPO, TMPRSS6, TMX2, TMX3, TNF, TNIP1, TNPO1, TNS4, TPD52L1, TPM3, TRA2A, TRAIP, TRAPPC1, TRAPPC2L, TRAPPC4, TRIB2, TRIM10, TRIT1, TRMT10A, TRMT1L, TRMT5, TRNT1, TRPM4, TSC22D2, TSKU, TSNAX, TSPAN33, TSPYL1, TSR1, TTLL3, TUBB4A, TUBGCP3, TUBGCP4, TUBGCP5, TULP3, TUT7, TXNDC17, TXNL4B, TYR, TYRO3, UBA5, UBE2L3, UBE2M, UBE2W, UBE2Z, UBE4B, UBL4B, UBR7, UBTD2, UBXN2A, UBXN7, UNC45B, URM1, USP18, USP27X, USP53, VAMP3, VASH2, VMA12, VMA21, VPS13C, VPS26C, VPS45, VPS4B, VPS51, WARS1, WASF1, WASF2, WASL, WFDC3, WNT11, WNT2, WNT3A, WRN, WWP2, XPOT, XPR1, YIPF6, YIPF7, YOD1, YTHDF3, YWHAE, ZC4H2, ZDHHC16, ZDHHC6, ZFAND1, ZFP36L1, ZMYND11, ZNF19, ZNF346, ZNF382, ZNF419, ZNF420, ZNF451, ZNF48, ZNF502, ZNF512, ZNF526, ZNF638, ZNF644, ZNF691, ZNF706, ZNF75A, ZYG11B
